Paper: PMC10804933 (part 1 of 19)
Source: Rummagene, which extracts columns of genes from supplementary tables. Genes are given as human symbols even where the study used another organism, and not in the table's order.

Column: mmc1.xlsx-Table_S7-Unnamed_1
Genes (1036): A2M, A4GALT, ABCA10, ABCA13, ABCA4, ABCA6, ABCA9, ABCB1, ABCC6, ABCC9, ABCD1, ABCG1, ABCG2, ABO, ACE, ACOX2, ACSL5, ACTC1, ACTN1, ACTN4, ACVR1C, ACVRL1, ADA, ADAM12, ADAMTS1, ADAMTS14, ADAMTS4, ADAMTS9, ADAMTSL2, ADAMTSL3, ADAP2, ADCY4, ADGRA2, ADGRD1, ADGRE2, ADGRE5, ADGRF5, ADGRL4, ADM, ADM5, ADORA2A, ADORA2B, ADPRH, AFAP1L1, AFAP1L2, AGPAT2, AGRN, AGTRAP, AHNAK, AKAP12, ALDH1A2, ALOX12B, ALOX5AP, ALPL, ALS2CL, ALX4, AMOTL1, ANGPT2, ANGPTL4, ANGPTL8, ANHX, ANKRD37, ANO2, ANO3, ANPEP, ANXA1, ANXA2R, ANXA3, AOC3, APBB2, APCDD1, APLN, APLNR, APOBR, APOD, APOL2, APOL3, ARAP3, ARHGAP10, ARHGAP15, ARHGAP18, ARHGAP27, ARHGAP29, ARHGAP42, ARHGAP6, ARHGDIB, ARHGEF12, ARHGEF15, ARHGEF17, ARHGEF19, ARHGEF28, ARHGEF35, ART4, ASPA, ATP10A, ATP1A2, ATP1A4, ATP8B1, AXL, B2M, B3GNT2, BACE2, BAG3, BAMBI, BATF2, BCAM, BCL6B, BGN, BHLHE40, BMP6, BSG, BTBD19, BTNL8, BTNL9, C10orf143, C11orf96, C1QTNF1, C1QTNF2, C1QTNF6, C1orf115, C1orf54, C22orf42, C2CD4B, C8orf58, C9, C9orf152, C9orf153, CA2, CA4, CA5A, CALCRL, CALD1, CALHM4, CARD6, CASP10, CASP4, CAV1, CAV2, CAVIN1, CAVIN2, CAVIN3, CCDC141, CCDC3, CCDC68, CCDC69, CCDC86, CCM2L, CCN1, CCN2, CCN4, CCRL2, CD19, CD248, CD27, CD300A, CD302, CD320, CD34, CD3E, CD4, CD40, CD44, CD5, CD72, CD82, CD93, CDA, CDC42EP1, CDC42EP2, CDC42EP5, CDC50B, CDCP2, CDH5, CDH6, CDKN2B, CELA2A, CEMIP2, CENPM, CES1, CETP, CFAP184, CFC1, CFH, CGNL1, CHRAC1, CHST14, CHST2, CIDEB, CIMIP7, CLCA1, CLDN5, CLDN7, CLEC11A, CLEC14A, CLEC1A, CLEC2B, CLEC3B, CLEC4A, CLIC5, CMKLR1, CMTM8, CNN2, CNOT12, COBLL1, COL18A1, COL1A2, COL3A1, COL4A1, COL4A2, COL5A2, COL5A3, COL6A2, COLEC10, COLEC11, COLEC12, COPZ2, COX7A1, COXFA4L2, CPED1, CPM, CPNE5, CPSF4L, CPT1A, CR1L, CRACDL, CRIM1, CRIP1, CSNK2A3, CSPG4, CSRP2, CTSK, CXCL1, CXCL8, CYBA, CYP3A4, CYSLTR2, CYTH3, DAAM2, DAB2, DAB2IP, DAPK3, DCBLD1, DCHS2, DCN, DCPH1, DDR2, DDX28, DENND1C, DENND2A, DENND2C, DENND3, DEPP1, DGAT2L6, DIPK2B, DISC1, DLC1, DLL4, DOCK5, DOCK6, DOCK9, DPEP1, DPPA4, DQX1, DRAM1, DSP, DTX3L, DUSP1, DUSP19, DUSP5, DUSP6, DYSF, ECE1, ECM1, ECSCR, EDN1, EDN3, EDNRA, EFEMP2, EFHD1, EFNA1, EGFL7, EGFLAM, EGR1, EHD2, ELK3, ELOVL1, ELOVL5, EMCN, EMILIN1, EML3, EML4, EMP1, EMP2, ENDOD1, ENG, ENPEP, ENTPD1, EOGT, EPAS1, EPHA2, EPHB4, EPN3, EPSTI1, ERG, ESAM, ESYT2, ETS1, ETS2, ETV3, EVA1A, EVA1B, EVPL, EXOC3L2, EYA1, F2R, F2RL1, F2RL2, FAM114A1, FAM162B, FAM20A, FAM241A, FAM43A, FAS, FES, FGD5, FGR, FHL2, FHL3, FHOD1, FILIP1, FKBP5, FLI1, FLT1, FLT4, FLVCR2, FMO3, FN1, FOS, FOSB, FOSL2, FOXC1, FOXC2, FOXD1, FOXD2, FOXF1, FOXF2, FOXL1, FOXL2NB, FOXO1, FOXQ1, FOXS1, FRK, FRMD6, FRMD8, FRZB, FSTL1, FURIN, FXYD5, FYB2, FZD4, FZD6, GABRQ, GABRR2, GADD45B, GALK1, GALNT18, GATA1, GATA2, GBP4, GCH1, GEM, GGT5, GIMAP1, GIMAP2, GIMAP4, GIMAP6, GIPC3, GJA4, GJC1, GMFG, GMPR2, GNAI2, GNG11, GPER1, GPR146, GPR4, GPRASP3, GPRC5C, GRAMD2B, GRAP, GRAPL, GRK3, GRK5, GSDMD, GSG1L2, GSTO1, GUCY1A1, GUCY1A2, HAPLN3, HBEGF, HBM, HCST, HEG1, HELZ2, HES1, HEY2, HEYL, HHEX, HIC1, HIGD1B, HMCN1, HOPX, HRC, HSPA12B, HSPB1, HSPG2, HTATIP2, HTRA3, HYAL2, ICAM1, ICAM2, ICAM3, ICOSLG, ID1, ID3, IER2, IFFO2, IFI16, IFI6, IFIH1, IFITM1, IFITM2, IFITM3, IGFBP1, IGFBP4, IGFBP7, IKBKE, IL12A, IL15, IL1R1, IL2RG, IL32, IL34, IL4R, IL6, ILK, IMPA2, INAFM2, INF2, INKA1, INPP5D, INSIG1, INSR, IQGAP2, IQSEC1, IRAG1, IRGM, ISG20, ISM1, ITGA1, ITGA10, ITGA11, ITGA2, ITGA4, ITGA5, ITGA6, ITGA8, ITGB1, ITIH5, ITK, ITM2A, ITPKB, ITPR3, ITPRIP, ITPRIPL2, JAG1, JAML, JCAD, JPH2, JUNB, KANK2, KANK3, KANK4, KCNE4, KCNJ2, KCNJ8, KDR, KEL, KHNYN, KIAA0040, KIAA1671, KIAA1755, KIF17, KL, KLF10, KLF2, KLF4, KLF6, KLF9, KLHDC8B, KLRD1, KRT18, KRTAP5-2, LAMA2, LAMA4, LAMB1, LAMB2, LAMC1, LAMC3, LATS2, LBHD1, LBP, LCP2, LDLRAP1, LEF1, LHFPL6, LHFPL7, LHX6, LIF, LIMK2, LIMS2, LMCD1, LMO2, LRRC32, LRRC36, LRRC55, LRRC56, LRRC8C, LSR, LTBR, LYL1, LZTS1, MAFF, MAFK, MAOA, MAP4K2, MARVELD1, MARVELD2, MAST4, MCAM, MCL1, MECOM, MELTF, MFNG, MFSD2A, MGLL, MLKL, MMP14, MMP25, MMP28, MMRN1, MMRN2, MOCS1, MOGAT1, MRC2, MS4A2, MSN, MSRB3, MSX1, MT1E, MT2A, MUSTN1, MX1, MXRA5, MYCBPAP, MYCT1, MYD88, MYH9, MYL12A, MYL7, MYL9, MYLK2, MYO10, MYO18A, MYO1B, MYO1E, MYOF, MYZAP, NAALADL1, NAMPT, NAPRT, NECTIN2, NEDD4, NFATC4, NFKBIA, NHERF1, NHERF2, NHS, NIBAN2, NID1, NID2, NKD2, NKG7, NKX3-2, NKX6-1, NLRC3, NLRC5, NLRP9, NOD1, NOD2, NODAL, NOS3, NOSTRIN, NOTCH3, NOX4, NPAS2, NPIPB12, NPIPB3, NPIPB4, NPIPB5, NPR1, NPR3, NPY1R, NR1D1, NR4A1, NRARP, NRGN, NRN1L, NRP1, OAF, OAS3, OCEL1, OLAH, OLFML1, OLFML2A, OLFML2B, OLFML3, OPA3, OR2A14, OR2A7, OR7A17, OR9Q1, ORAI1, OSBPL10, OSMR, OXER1, PACSIN3, PAG1, PALD1, PALMD, PAMR1, PAPSS2, PARP12, PARVA, PARVB, PAWR, PCDH1, PCDH12, PCDH18, PCDHGA4, PDE2A, PDE3A, PDE5A, PDE7B, PDE8A, PDE8B, PDGFB, PDGFRB, PDLIM1, PDLIM2, PDLIM7, PDXK, PDZD2, PEAK1, PEAR1, PECAM1, PELO, PER1, PFN1, PGF, PGGHG, PHLDA1, PHLDB2, PHLDB3, PIEZO1, PIK3CD, PIK3R6, PIM1, PIP5K1C, PITPNM2, PLA2G3, PLA2R1, PLAAT3, PLAC9, PLAT, PLCE1, PLEKHA2, PLEKHG1, PLEKHG3, PLEKHO2, PLK2, PLLP, PLOD1, PLOD2, PLS3, PLSCR1, PLSCR4, PLXDC1, PLXND1, PMAIP1, PMEPA1, PMP22, PNPLA1, PODXL, PON1, PON2, PON3, PPARD, PPARGC1B, PPFIBP1, PPFIBP2, PPIC, PPM1H, PPP1R14A, PPP1R3D, PPP1R3G, PRDM1, PRELP, PREX2, PRKAB1, PRKCH, PRKG1, PROB1, PROC, PROCR, PROSER2, PRRG2, PRRX1, PRSS12, PRX, PTEN, PTGDR2, PTH1R, PTPN14, PTPN6, PTPRB, PTTG2, PXN, PYHIN1, QPCT, RAB43, RABEP2, RAI14, RAMP2, RAPGEF5, RASGRP3, RASIP1, RASL11A, RASL12, RASSF1, RBM43, RBMS2, RBP1, RBPMS, RBPMS2, RCSD1, RDH10, REEP3, RELB, RELL1, RFLNB, RFTN1, RGCC, RGS14, RGS5, RHAG, RHBDF1, RHOB, RHOC, RHOD, RHOJ, RILP, RNASE1, RNF152, RNF19A, ROBO4, RP1, RRAS, RRS1, RTBDN, RTL1, RTL8B, RUNX3, S100A10, S100A16, S1PR3, SACK1B, SACK1F, SAMD9, SAMD9L, SCARB1, SCARF1, SDE2, SEC14L1, SEC14L6, SEC24D, SEMA3G, SEMA5A, SEPTIN14, SERPINB6, SERPINE1, SERPINH1, SERTAD1, SGPP2, SH2D3C, SH3TC2, SHANK3, SHE, SHROOM1, SIDT1, SIX4, SIX5, SKAP1, SLC10A3, SLC12A2, SLC12A7, SLC16A12, SLC16A3, SLC16A5, SLC16A6, SLC19A1, SLC20A2, SLC22A10, SLC22A23, SLC22A24, SLC22A25, SLC22A6, SLC23A3, SLC26A2, SLC2A1, SLC2A3, SLC30A1, SLC30A10, SLC38A11, SLC38A2, SLC38A3, SLC38A5, SLC39A10, SLC39A8, SLC3A2, SLC40A1, SLC43A3, SLC46A3, SLC49A3, SLC4A1, SLC4A11, SLC51B, SLC52A2, SLC5A6, SLC6A12, SLC6A13, SLC7A1, SLC7A11, SLC7A5, SLC7A8, SLC9A1, SLCO1A2, SLCO2A1, SLCO2B1, SMAD6, SMAD7, SMAGP, SMARCA2, SMIM10, SMIM3, SMOC2, SMTN, SNAI2, SNTB1, SOAT1, SOCS1, SORBS3, SOX14, SOX17, SOX18, SOX7, SP100, SP140L, SP6, SPARC, SPATS2L, SPECC1, SPINK8, SPRTN, SPRY1, SPRY4, SPSB1, SRARP, SRPX2, SRXN1, ST3GAL1, ST6GALNAC1, ST6GALNAC4, ST8SIA6, STARD4, STARD8, STC1, STC2, STING1, STK10, STKLD1, STOML3, STRA6, STXBP6, SULT1C4, SULT1E1, SULT2B1, SVEP1, SVIL, SVIP, SYCP2, SYDE1, SYNE3, SYNGR2, SYNM, SYTL2, SYTL4, TACC1, TAGLN, TAGLN2, TAMALIN, TAX1BP3, TBC1D3D, TBX1, TBX15, TBX18, TBX2, TBX3, TBXA2R, TCF15, TCIM, TDRD10, TEAD4, TEK, TEKT4, TESC, TEX36, TEX53, TFPI, TFRC, TGFB1I1, TGFB3, TGFBI, TGFBR2, TGFBR3, TGM2, THBD, THBS1, THSD1, THSD8, TIE1, TIMP1, TJP1, TM4SF1, TM4SF18, TMC4, TMC6, TMEM109, TMEM156, TMEM184A, TMEM204, TMEM238, TMEM26, TMEM35B, TMEM45A, TMEM45B, TMEM51, TMEM63A, TMEM74B, TMEM88, TNFAIP3, TNFAIP8, TNFRSF10A, TNFRSF10B, TNFRSF10D, TNFRSF14, TNFRSF21, TNFRSF4, TNIP2, TNS1, TNS2, TOMM40L, TPD52L1, TPM2, TPM4, TRADD, TRARG1, TRIM21, TRIM34, TRIM38, TRIM56, TRIP6, TRPC6, TRPM5, TRPV4, TSPAN12, TSPAN15, TTN, TTYH2, TWIST1, UACA, UBA7, UBQLNL, UNC5B, USP53, UTRN, VAMP5, VAMP8, VASN, VASP, VCL, VEGFC, VILL, VMP1, VSIG2, VWA1, VWA2, VWF, WDR1, WFS1, WIPI1, WWTR1, XAF1, YBX3, YES1, ZAP70, ZBTB46, ZBTB7B, ZC3HAV1, ZFP36, ZFYVE28, ZNF200, ZNF366, ZNF503, ZNF703, ZSWIM1

Column: mmc1.xlsx-Table_S7-Unnamed_13
Genes (1075): A3GALT2, AACS, ABCA10, ABCA13, ABCA6, ABCA7, ABCG4, ABCG8, ABHD14B, ABHD5, ABLIM1, ABLIM2, ABO, ACHE, ACOT12, ACOXL, ADAM11, ADAM19, ADAM21, ADAM29, ADAMTS15, ADAMTS19, ADCY2, ADCY5, ADGRA1, ADGRB1, ADRA1B, AGBL4, AHRR, AK5, AKR1C2, AKR1C8, AKR1D1, ALDH8A1, ALK, ALOX15, ALPK2, ALS2CL, AMACR, AMH, AMIGO1, ANK2, ANKRD24, ANKRD29, ANKRD30BL, ANKRD34A, ANKRD34C, ANKRD7, ANO3, ANO5, ANO7, ANO9, ANXA3, AP1G2, AP1S3, APOBEC3A, ARHGAP18, ARHGAP23, ARHGAP27, ARHGAP44, ARHGDIG, ARHGEF16, ARL4D, ARL5C, ARMC12, ARMH2, ARPP21, ARSA, ASAH2, ASB2, ASCL5, ATG9B, ATP2B3, ATP5MGL, ATP8A2, AURKC, AWAT1, AZU1, B3GNT4, B3GNT7, BAIAP3, BAK1, BBC3, BCAS4, BCO2, BDNF, BEGAIN, BEND6, BEST4, BICDL1, BMAL2, BMP2, BNC1, BRI3BP, BTNL9, C16orf78, C1QL3, C22orf42, C2CD2L, C2CD4C, C2orf72, C3orf18, C3orf80, C4orf50, C5AR1, C6orf141, C8orf34, CA10, CACFD1, CACNA1B, CACNA1C, CACNA1D, CACNA1E, CACNA1G, CACNA1I, CACNA2D3, CACNG1, CADPS, CALB2, CALCR, CALN1, CALY, CAMK2A, CAND2, CAPN5, CARD10, CARNS1, CASKIN1, CATSPERB, CATSPERQ, CATSPERZ, CBLN2, CBLN4, CC2D1A, CCBE1, CCDC120, CCDC122, CCDC149, CCDC160, CCDC60, CCDC68, CCDC85A, CCK, CCKBR, CCN3, CCNB3, CCSER1, CD101, CD247, CD55, CD58, CD8A, CD8B, CDC20B, CDCP1, CDH6, CDH8, CDH9, CDK3, CDKL2, CDKL5, CEACAM19, CEL, CELF4, CELF6, CENPVL3, CEP170B, CFAP221, CFHR1, CFP, CGN, CGREF1, CHRM2, CHRM3, CHRM5, CHRNA10, CHRNA2, CHRNA4, CHRNA6, CHRNA7, CHRNB2, CHST1, CHST13, CHST2, CHST5, CHSY3, CIBAR2, CILP, CIMIP2C, CKMT1A, CLDN1, CLDN16, CLEC2L, CLMP, CLTCL1, CMKLR2, CMPK2, CNBD1, CNGA3, CNGB1, CNKSR1, CNKSR3, CNNM1, CNTN4, CNTN6, CNTNAP1, CNTNAP2, COL12A1, COL15A1, COL26A1, COL7A1, CORO2A, CORO6, CPEB2, CPLX1, CPNE4, CPNE5, CPNE7, CPT1B, CR1, CR1L, CREG2, CRH, CRHR1, CRHR2, CRIP3, CRLF2, CRTAC1, CRYBG2, CSMD3, CTNNA2, CTSA, CTSV, CTXN3, CUZD1, CX3CL1, CXADR, CYB561D1, CYB5D1, CYB5R1, CYB5R2, CYP2B6, CYP2C18, CYP2J2, CYP2S1, CYP46A1, CYP4A11, CYP4Z1, DACT2, DCHS2, DDX4, DECR2, DENND1B, DGKK, DHH, DLGAP3, DMBX1, DMKN, DNAH14, DNAJC22, DNAJC6, DOK7, DPYS, DRD2, DRICH1, DSG2, DUSP9, DYSF, EFNA3, EGF, EGFL6, EGFLAM, ELAVL4, ELMO3, ELOVL7, EMB, EMID1, ENDOD1, ENTPD3, ENTPD6, ENTPD7, ENTREP2, EPB41L1, EPB41L4B, EPHA1, EPHA10, EPHA6, EPHB6, EPPIN, ERC2, ERFL, ESYT3, ETNK2, EYA4, F10, F11R, F5, F7, FAAH, FADS3, FADS6, FAM131C, FAM133A, FAM240C, FAM81A, FAM9B, FAR2, FAT3, FBLIM1, FBXO41, FBXW10B, FCHO1, FERMT1, FGF12, FGF14, FGF16, FGF17, FGFRL1, FIGN, FLG2, FLRT2, FOXH1, FRAS1, FRMPD4, FSCB, FSTL3, FSTL5, FTCD, FUT7, FXYD7, GABRA1, GABRA2, GABRA3, GABRA4, GABRA5, GABRA6, GABRB1, GABRG1, GAL, GALNT14, GALNTL6, GALR1, GARIN1B, GAS2, GATA3, GCH1, GCNT3, GCOM1, GLB1L3, GLDN, GLRA3, GMIP, GNAL, GNG8, GOLGA8K, GOLT1A, GPAT2, GPAT3, GPHRB, GPR139, GPR149, GPR153, GPR22, GPR4, GPR61, GPRIN2, GRAP2, GRB10, GRIK3, GRIK4, GRIN1, GRIN2B, GRIN2D, GRIN3A, GRIP2, GRM2, GRM3, GRM5, GRM7, GSG1L, GSG1L2, GUCY1A1, GUCY2D, GYS2, HACD1, HAPLN2, HCCS, HCN3, HCRT, HCRTR1, HCRTR2, HDC, HHIPL2, HHLA1, HIC2, HNF4A, HNF4G, HOMER2, HPCAL4, HPSE2, HRH4, HS3ST1, HSBP1L1, HSD11B1L, HSD11B2, HTATIP2, HTR1E, HTR4, HTR7, ICA1, IFNLR1, IGFL2, IGFL4, IGIP, IGSF21, IGSF3, IL11RA, IL13RA2, IL15, IL36R, IMPG2, INPP1, INPP4B, INPP5A, INPP5J, IQCJ, IQCJ-SCHIP1, IQSEC3, IRF5, IRX4, ISL1, ISM2, ITGA3, ITGA8, ITGB1BP2, ITIH4, JAG2, JAKMIP3, JAZF1, JPH3, KCNA4, KCNB2, KCNC2, KCNC4, KCND1, KCNG1, KCNH1, KCNH3, KCNH4, KCNH5, KCNIP1, KCNIP2, KCNJ12, KCNJ5, KCNK2, KCNK4, KCNQ3, KCNQ5, KCNS2, KCNT1, KCTD16, KCTD4, KHDRBS2, KIAA0319, KIF17, KIF1C, KIFC2, KIFC3, KIRREL1, KITLG, KLF8, KLHL41, KLK10, KLKB1, KNDC1, KRT19, KRTAP5-2, KRTAP5-7, KRTDAP, KSR2, KTI12, L3MBTL1, L3MBTL4, LAMC2, LAMP3, LANCL3, LCNL1, LDB2, LDHD, LEFTY1, LGALS4, LGI1, LGI2, LGI3, LGI4, LHX2, LHX9, LIME1, LIN28B, LIN7A, LINGO1, LMNTD2, LMO1, LMX1B, LPA, LRFN2, LRFN5, LRRC63, LRRC66, LRRC7, LRRC72, LRRIQ4, LRRTM3, LRTM1, LRTM2, LUZP2, LVRN, LYNX1, LYPD6B, LYRM9, LYVE1, MAGI2, MAJIN, MAL2, MAP3K21, MAP3K6, MAP4K1, MAPK12, MARCOL, MAST4, MATN3, MBOAT4, MCF2, MCF2L2, MCTP2, MDGA2, ME1, MEIS2, MEOX2, MFAP3L, MGAT4C, MGAT5B, MICALL2, MID2, MINAR1, MINAR2, MLXIPL, MOBP, MPP2, MPZ, MPZL3, MROH6, MSANTD1, MSH4, MST1R, MTUS2, MUC1, MUC15, MUC3A, MXRA5, MYH15, MYL3, MYL7, MYLK4, MYO15A, MYO1C, MYOCOS, MYOM1, MYRFL, MYT1L, N4BP3, NALCN, NALF1, NANP, NAT1, NAT16, NBEAL2, NECAB1, NECAB2, NEFL, NEGR1, NEIL1, NEURL1, NFASC, NGF, NHS, NIPAL1, NKPD1, NKX6-3, NOS1AP, NOS2, NOX5, NPAP1, NPIPB6, NPM2, NPTXR, NPY1R, NQO2, NR5A2, NRG2, NRG3, NRSN2, NTNG1, NTS, NTSR2, NWD2, OAS1, OCA2, OLFM1, OPRD1, OPRK1, OPRM1, OR2A42, OR2L13, OR2L2, OR2L3, OR2L5, OR2M2, OR2M3, OR2M4, OR6A2, OR8A1, OR8G1, OSBPL10, OSBPL7, OSTN, OTOA, OTOF, OTUB2, OVCH1, OVCH2, OVGP1, OXGR1, P2RX5, PACSIN1, PADI4, PAK3, PAK6, PALM2AKAP2, PALM3, PANX2, PANX3, PAQR7, PAQR9, PATE2, PATJ, PAX5, PCDH10, PCDH19, PCDHA3, PCDHAC2, PCDHGC4, PCLO, PCOLCE2, PCP4L1, PDE2A, PDE4A, PDE4C, PDE5A, PDIA2, PDZD7, PDZD9, PDZRN4, PENK, PERP, PEX5L, PFKFB2, PFKFB4, PFKP, PGBD4, PGBD5, PHEX, PHF24, PIGZ, PIM2, PITPNM2, PITPNM3, PIWIL1, PKHD1L1, PKIB, PKP2, PLA2G12B, PLA2G4C, PLA2R1, PLB1, PLCD4, PLCH2, PLCXD3, PLEKHA1, PLEKHB1, PLEKHG5, PLK2, PLPPR5, PLSCR2, PLSCR3, PLXNA1, PLXNA4, PNCK, PNMA5, PNMA6F, PNPLA3, POLN, POLR2J2, POLR3G, POU2AF1, POU2F2, POU2F3, POU6F2, PPARGC1A, PPEF2, PPFIBP1, PPIAL4G, PPL, PPM1J, PPP1R13B, PPP1R36, PPP3R2, PPP4R4, PRB2, PRDM7, PREX2, PRICKLE1, PRICKLE2, PRKCD, PRKCG, PROX1, PROX2, PRR16, PRRG4, PRRT4, PRSS12, PRUNE2, PSG2, PTCHD4, PTGES3L, PTGFRN, PTGIS, PTGS1, PTH2, PTPN20, PTPN3, PTPN5, PTPRD, PTPRK, PTPRN, PTPRN2, PTPRR, PTPRU, PUS7L, PVR, PYY, QRFPR, RAB15, RAB17, RAB27B, RAB3B, RAB3C, RAB6C, RAD51AP2, RAET1E, RAG1, RAP1GAP, RAPGEF3, RARB, RASAL1, RASGEF1A, RASGEF1B, RASGRP2, RASSF5, RBFOX1, RBM11, RBMS3, RBP4, RBP5, RD3, RDH12, REEP1, REP15, RET, RFPL2, RFX8, RGS11, RGS8, RHBDL1, RIMBP2, RIMKLA, RIMS1, RIMS2, RIMS3, RIT2, RNASE4, RNF175, RNF220, ROBO1, RPH3A, RPP25, RPP40, RPS6KA4, RRAS2, RRH, RSPO4, RTBDN, RTL9, RTN4RL1, SACK1B, SACK1E, SACK1F, SAMD12, SAMD5, SARDH, SASH1, SAXO1, SCML4, SCN1A, SCN2A, SCN2B, SCN3B, SCN7A, SCN9A, SCUBE1, SDR42E2, SEC14L5, SEL1L2, SEMA3A, SEMA3C, SEMA3F, SEMA4A, SEMA4B, SEMA4F, SEPTIN12, SERF1A, SERPINF2, SERTM1, SEZ6L2, SFTPC, SGSM1, SGSM2, SH2D3A, SH2D5, SH3BP4, SH3GL3, SHD, SHISA2, SHISA7, SHISAL1, SHISAL2A, SHOX2, SIDT2, SIX3, SKAP1, SLC17A6, SLC1A1, SLC22A13, SLC24A2, SLC24A3, SLC24A4, SLC25A41, SLC26A8, SLC27A4, SLC2A11, SLC2A13, SLC2A9, SLC38A8, SLC39A12, SLC41A2, SLC44A5, SLC45A1, SLC45A2, SLC45A3, SLC4A10, SLC5A7, SLC6A17, SLC6A7, SLC8A3, SLC9A2, SLC9B2, SLCO3A1, SLIT1, SMCO2, SMIM10L2B, SMIM22, SMIM43, SMPD3, SMPDL3B, SMYD2, SNAI1, SNCA, SNPH, SNRPN, SNTG1, SNTG2, SNX32, SORCS2, SOX14, SOX30, SPEG, SPMIP3, SPRN, SPTB, SPTBN4, SPTBN5, SSC5D, SSTR1, ST6GALNAC5, ST8SIA2, STAC, STRC, STS, STX1A, STXBP6, STYK1, SULF1, SULT1A4, SUSD4, SUSD5, SV2C, SVOP, SYBU, SYCE1, SYNDIG1L, SYNE3, SYNE4, SYNGR3, SYNPO, SYNPO2, SYNPR, SYT10, SYT13, SYT16, SYT3, SYT4, SYT5, SYT7, SYT9, TAC1, TACR2, TACR3, TAF7L, TAFA1, TAFA2, TAFA4, TAS1R1, TBC1D24, TBC1D26, TBC1D3D, TBL3, TBX22, TC2N, TCAF2, TCF7L2, TCN1, TDRD12, TDRD7, TENM1, TENM2, TENM4, TERB1, TESMIN, TEX46, TEX48, TFAP2D, TGM1, THBS3, TLE6, TLR9, TM4SF19, TMC3, TMC5, TMED8, TMEM132B, TMEM150C, TMEM151A, TMEM163, TMEM171, TMEM191B, TMEM191C, TMEM236, TMEM266, TMEM275, TMEM52, TMEM72, TMEM74B, TMEM86B, TMPPE, TMPRSS12, TMTC1, TNFRSF18, TNFRSF25, TNFRSF8, TNFSF4, TNFSF9, TOX, TOX2, TPD52, TPD52L1, TPH2, TRDN, TRHR, TRIM55, TRIM67, TRNP1, TRPC5OS, TRPC7, TRPM6, TRPM8, TRPV2, TRPV3, TRPV6, TSHZ1, TSHZ2, TSPAN2, TSPEAR, TTC39A, TTC39B, TTLL2, TTLL6, TUNAR, ULBP3, USB1, USH2A, VAMP1, VAV3, VEGFD, VSIG1, VSNL1, VSTM2A, VSTM2B, VSTM5, VWA5A, VWA5B2, VWC2L, VWCE, VWDE, VXN, WDR87, WDR97, WFDC1, WFDC10B, WFDC8, WIF1, WNT10B, WNT2, WNT4, WNT6, WNT8A, WNT9A, XDH, XK, YBX2, ZAP70, ZBTB7C, ZDHHC11, ZDHHC11B, ZDHHC22, ZFHX3, ZFHX4, ZFP41, ZFR2, ZGLP1, ZMAT4, ZNF200, ZNF208, ZNF324B, ZNF365, ZNF382, ZNF468, ZNF471, ZNF534, ZNF613, ZNF691, ZNF804B, ZNF860, ZPLD1, ZSWIM2, ZXDA

Column: mmc1.xlsx-Table_S7-Unnamed_16
Genes (990): A2M, AADACL2, ABCA1, ABCC4, ABCG1, ABHD15, ABI3, ABR, ACP3, ACSM5, ACTG2, ACTR8, ACY3, ADAM28, ADAM9, ADAMTS8, ADAMTSL2, ADAMTSL4, ADAP2, ADCY7, ADORA3, ADPGK, ADRA1B, ADRB2, ADSS1, ADTRP, AFF1, AGMAT, AGPAT2, ALDH3B1, ALOX5, ALOX5AP, ALPK1, ALPK2, ALPK3, AMPD3, ANG, ANGEL1, ANKH, ANKRD61, ANKUB1, ANXA11, ANXA4, AOAH, AP1B1, APBB1IP, APOBEC3C, APOBEC3F, APOBEC3G, APOBR, APOC1, APOC2, APOE, APOL6, ARAP1, ARHGAP15, ARHGAP22, ARHGAP24, ARHGAP25, ARHGAP30, ARHGAP4, ARHGAP45, ARHGAP9, ARHGDIB, ARHGEF6, ARID3A, ARL11, ARL5C, ARMC7, ARPC1B, ARRDC2, ARRDC5, ASAH1, ASPDH, ATP6V0E1, ATP6V1B2, ATP7A, ATP8B4, AXL, AZIN2, B3GALT9, B3GNT5, B4GALT1, BCL2A1, BEST1, BHLHE41, BIN1, BIN2, BIRC7, BLNK, BMF, BMP2K, BNC2, BNIPL, BST2, BTBD1, BTG2, BTK, C10orf95, C14orf180, C16orf86, C16orf89, C1QA, C1QB, C1QC, C3, C3AR1, C3orf85, C5AR1, C5AR2, CABLES1, CABP4, CACNA2D4, CALHM2, CALML4, CAPG, CAPN11, CAPZB, CARD11, CARD14, CARD16, CARD6, CARD9, CASP1, CASP8, CASS4, CATSPER4, CBR3, CCDC69, CCDC88B, CCDC9B, CCL20, CCL28, CCL3, CCL3L1, CCL4, CCL4L2, CCL5, CCR1, CCRL2, CD14, CD163, CD180, CD226, CD274, CD28, CD300A, CD300LB, CD300LF, CD33, CD36, CD37, CD4, CD40, CD5, CD53, CD5L, CD68, CD69, CD74, CD83, CD84, CD86, CDCP1, CDH17, CDH23, CDKN1A, CEACAM21, CEBPA, CEBPB, CEBPD, CEP295NL, CFAP95, CGAS, CH25H, CHCT1, CHD1L, CHI3L1, CHI3L2, CHN2, CHRNB3, CIITA, CIMIP7, CITED4, CLEC19A, CLEC7A, CMKLR1, CMTM6, CMTM7, COL8A2, CP, CPA6, CPED1, CPQ, CPVL, CREBL2, CREG1, CREM, CRHBP, CROCC2, CRYBB1, CSF1, CSF1R, CSF2RA, CSF2RB, CSF3R, CSGALNACT1, CSRNP1, CTSB, CTSC, CTSD, CTSH, CTSL, CTSS, CTSZ, CX3CR1, CXCL16, CYBA, CYBB, CYFIP1, CYP4F12, CYSLTR1, CYTH1, CYTH4, CYTIP, DAB2, DAPP1, DBX2, DCUN1D3, DDX43, DDX60, DDX60L, DEF6, DENND1C, DENND2D, DENND3, DEPTOR, DERL3, DHRS3, DHRS9, DIABLO, DIAPH2, DKK2, DLEU7, DMRT1, DNAH1, DNAJB13, DNASE2, DNM2, DOCK2, DOCK4, DOCK8, DOK2, DOK3, DPEP2, DPP4, DPYS, DTX3L, DUSP1, EBI3, EEPD1, EGR3, ELF1, ELF4, ELL, ELL2, EMILIN2, ENPP2, ENTPD1, EPOR, EPSTI1, ERF, ERMAP, EVI2A, FAM114A1, FAM149A, FAM177B, FAM78A, FBXO32, FBXO40, FCER1G, FCGBP, FCGR1A, FCGR2A, FCGR3A, FCGRT, FCMR, FERMT3, FES, FEZF1, FGD2, FGD3, FGF20, FGF22, FGL1, FLI1, FLT3LG, FMN1, FMNL1, FMNL3, FMO4, FNIP2, FOLR2, FOS, FOXO1, FPR1, FRRS1, FTL, FUT4, FYB1, GAA, GAB2, GAB3, GABARAPL1, GADD45B, GAL, GALNT6, GBE1, GBGT1, GCLC, GCSAML, GDF5, GDPD4, GHRL, GIMAP2, GLA, GLDN, GLIPR1, GLMP, GLUL, GM2A, GNA13, GNA15, GNB4, GNG7, GNGT2, GOLGA6L1, GOLGA8M, GOLGA8N, GOLGA8R, GPA33, GPBAR1, GPNMB, GPR132, GPR160, GPR183, GPR34, GRAP, GRAPL, GRB2, GRN, GSDMD, GSTM4, GYPC, H1-1, H2AC6, H2BC11, H3C12, H4C16, H4C8, HAL, HAVCR2, HCK, HCLS1, HFE, HGF, HHEX, HIF1A, HK2, HMOX1, HNMT, HOXB2, HPGDS, HPS1, HPS3, HPSE, HRH1, HS3ST1, HSD11B1, HSD17B14, HSPA6, HSPBAP1, HTR7, HTRA1, HYAL4, HYKK, ICA1, ICOSLG, IFI16, IFI30, IFNGR1, IFRD1, IGF1, IGFLR1, IGSF6, IKBKE, IKZF1, IL10RA, IL10RB, IL13RA1, IL16, IL17RA, IL18, IL1A, IL1B, IL6R, IL6ST, IL7R, INF2, INPP5D, INPP5J, INPPL1, IPCEF1, IRAG2, IRAK2, IRAK4, IRF1, IRF5, IRF8, IRF9, ITGAL, ITGAM, ITGAV, ITGAX, ITGB2, ITGB3, ITM2B, ITPKB, ITPR2, JAK3, JUNB, KASH5, KCNE3, KCNJ5, KCNK13, KCNQ1, KCTD7, KDM7A, KHDC1L, KLHL6, KPNA7, KYNU, LACTB2, LAG3, LAPTM5, LAT2, LCN12, LCP1, LCP2, LGALS3, LGALS9, LGMN, LHFPL2, LILRA2, LILRA4, LILRB1, LILRB2, LILRB4, LIMS1, LINC02798, LITAF, LMOD3, LONRF3, LPAR1, LPAR5, LPAR6, LPCAT2, LPIN2, LPIN3, LRMDA, LRRC25, LRRC39, LRRC74A, LRRC8C, LRRK1, LTBP2, LTBR, LTC4S, LY75, LY86, LY96, LYL1, LYN, M1AP, M6PR, MAF, MAFB, MAFF, MANBA, MAP1LC3B2, MAP3K5, MAP3K8, MAPKAPK3, MAST3, MBD4, MBOAT1, MBP, MCOLN1, MED18, MEF2C, MEFV, MEIKIN, MERTK, MFSD1, MGAT1, MGAT4A, MICOS10, MILR1, MITF, MKNK1, MMP14, MMP2, MMRN1, MNDA, MOB3C, MOGAT1, MPEG1, MPP1, MPV17L2, MR1, MRC1, MRC2, MRPL53, MS4A14, MS4A4A, MS4A6A, MS4A6E, MS4A7, MSN, MUSK, MVP, MX1, MX2, MYBPC3, MYLIP, MYO1E, MYO1F, MYO9B, MYOCOS, MYOZ2, NAA20, NABP1, NAGA, NAGPA, NANS, NAPRT, NBL1, NBPF10, NCEH1, NCF2, NCF4, NCKAP1L, NCMAP, NEK6, NFAM1, NFATC1, NFATC2, NFE2L2, NFKBID, NFKBIZ, NINJ1, NLRC4, NLRP1, NMI, NMRK1, NPC1, NPL, NRROS, NTSR2, NUAK2, NUPR1, NXT2, OAS1, OAS2, OGFRL1, OLFML3, OLR1, OPRM1, OR10H1, OR3A2, OR51D1, OSCAR, OSM, OSTF1, OTUD1, OTULINL, OXER1, P2RX4, P2RX7, P2RY12, P2RY13, P2RY8, P3H2, P4HA1, PADI2, PAFAH2, PALD1, PAQR5, PARP10, PARP14, PARP15, PARP9, PARVG, PATE2, PATL1, PATL2, PAX8, PCED1B, PDE3B, PDK4, PDPN, PDXK, PEAK3, PEBP4, PELI1, PER3, PGGHG, PI4K2A, PIEZO1, PIGA, PIK3AP1, PIK3CD, PIK3CG, PIK3IP1, PIK3R5, PIK3R6, PLA2G15, PLA2G4A, PLA2G7, PLAT, PLAU, PLAUR, PLCB2, PLCD4, PLCG2, PLD1, PLD2, PLD4, PLEK, PLEKHA2, PLEKHF2, PLEKHO2, PLIN2, PLSCR1, PLVAP, PLXDC2, PLXND1, PNPLA7, PNPO, POGLUT3, POLD4, POPDC2, POU3F1, PPARG, PPM1M, PPP1R3C, PPP1R3G, PRAM1, PRDM1, PRDM12, PRICKLE3, PRKCD, PRR13, PRR18, PRRG4, PRXL2C, PSAP, PTAFR, PTER, PTGER4, PTGS1, PTH2R, PTK2B, PTPN6, PTPRC, PYCARD, PYGL, RAB11FIP1, RAB20, RAB29, RAB31, RAB32, RAB37, RAB38, RAB3IL1, RAB42, RAB7B, RABEP1, RAC2, RAD9B, RAP1A, RASAL3, RASGRP4, RASL10A, RASSF10, RASSF3, RASSF5, RBM47, RCN3, RCSD1, REL, RENBP, RGL3, RGPD6, RGS1, RGS10, RGS19, RGS2, RHBDF2, RHBG, RHOG, RHOH, RHOQ, RIN1, RIN3, RNASE1, RNASE6, RNASET2, RNF13, RNF135, RNF144B, RNF213, RPH3AL, RPL3L, RPS6KA1, RREB1, RTTN, RUBCNL, RUNX1, RUNX2, RUNX3, RXFP1, RXRA, RYR1, S100A1, S100A11, S100A9, S100Z, SALL1, SAMD4A, SAMD9, SAMD9L, SAMHD1, SAMSN1, SASH3, SAT1, SAXO4, SCAMP2, SCARB1, SCARF1, SCGB1A1, SCIN, SCN1B, SCPEP1, SEC14L1, SEC16B, SELPLG, SERPINA1, SERPINB1, SERPINB9, SERPINF1, SFMBT2, SGSH, SH2B3, SH2D4A, SH3BP1, SH3TC1, SHBG, SHISAL2A, SIGLEC1, SIGLEC10, SIGLEC11, SIGLEC14, SIGLEC5, SIGLEC7, SIGLEC8, SIGLEC9, SIPA1, SIRPA, SKAP2, SLC11A1, SLC15A3, SLC16A3, SLC16A5, SLC16A8, SLC17A9, SLC18A1, SLC18B1, SLC25A19, SLC25A35, SLC25A45, SLC28A1, SLC29A1, SLC29A3, SLC2A5, SLC30A8, SLC35D2, SLC36A1, SLC37A2, SLC38A4, SLC43A2, SLC45A4, SLC47A1, SLC67A1, SLC6A13, SLC7A7, SLC7A8, SLC9A9, SLCO2B1, SLFN11, SMAP2, SMIM35, SMPDL3A, SMS, SNX18, SNX29, SOAT1, SOCS6, SORBS3, SORL1, SP100, SP140, SP140L, SPATA1, SPATA3, SPDYE6, SPI1, SPMIP9, SPN, SPNS3, SPP1, SPTLC3, SQOR, SREBF1, SRGN, SSH3, ST14, ST3GAL1, ST6GAL1, STAB1, STAT5A, STAT6, STEAP1B, STING1, STK10, STK26, STK4, STX11, STX7, STXBP2, SUCNR1, SULT1C2, SUSD3, SUSD6, SWAP70, SYK, SYNDIG1, SYNGR2, SYT6, SYTL3, TAGAP, TAL1, TANGO2, TASL, TBC1D12, TBC1D22A, TBPL2, TBX6, TBXAS1, TCIRG1, TEC, TEX11, TEX14, TFEB, TFEC, TGFA, TGFBR2, TGIF1, TGM3, THEMIS2, TICAM1, TIGAR, TIPE1, TIPE3, TLR1, TLR10, TLR2, TLR3, TLR4, TLR5, TLR6, TLR7, TM6SF1, TMBIM1, TMC6, TMC8, TMCO4, TMEM106A, TMEM114, TMEM119, TMEM140, TMEM144, TMEM150B, TMEM154, TMEM156, TMEM220, TMEM255A, TMEM273, TMEM40, TMEM51, TMEM52B, TMEM61, TMEM80, TMEM86A, TMIGD2, TMIGD3, TNFRSF10A, TNFRSF10B, TNFRSF10D, TNFRSF13C, TNFRSF14, TNFRSF1A, TNFRSF1B, TNFSF10, TNFSF12, TNFSF14, TNFSF18, TNMD, TOM1, TP53AIP1, TPST2, TRAF3IP3, TRDN, TREM2, TRIM22, TRIM34, TRIM38, TRIM54, TRIM6, TRPM2, TRPV2, TULP2, TUT7, TXK, TYMP, TYROBP, UAP1L1, UBA7, UBTD1, UCP2, UGCG, UNC13D, UNC45B, UNC93B1, USP53, VAMP8, VASH1, VAV1, VNN1, VNN2, VPS18, VRK2, VSIG4, VSIR, WASF2, WASHC4, WDFY4, WDR5B, WDR81, WDR91, WIPI1, WNT2, XAF1, ZBP1, ZC3H12D, ZC3HAV1, ZFHX3, ZFP36, ZFP36L1, ZFP36L2, ZFPL1, ZMYND12, ZMYND15, ZNF217, ZNF267, ZNF385A, ZNF467, ZNF703, ZNF710, ZNF879
